Paper: PMC5845533
Source: Rummagene, which extracts columns of genes from supplementary tables. Genes are given as human symbols even where the study used another organism, and not in the table's order.

Column: fphys-09-00172.nxml--Primer_name
Caption: Exon**2**  Primer sequences used for RT-qPCRASIPaforrevMC1RaMC4RaATRNB2MTOP2BUXTRPS9FABP3FABP4
Genes (7): FABP4, ATRN, UXT, RPS9, TOP2B, FABP3, B2M
